Paper: PMC3268734
Gene lists read by software from the paper's tables and supplementary files (Rummagene). Names were converted to human gene symbols, whatever the organism studied; row order is not kept.

Column: 1471-2350-12-170.nxml--Gene
Caption: The coding SNP, rs29**4**  Additional genotyping at 17q12 to localize association signalPPP1R1BSTARD3PNMTPERLD1ERBB2
Genes (5): ERBB2 PGAP3 PNMT PPP1R1B STARD3
